Paper: PMC3601559 (part 1 of 3)
Gene lists read by software from the paper's tables and supplementary files (Rummagene). Names were converted to human gene symbols, whatever the organism studied; row order is not kept.

Column: NIHMS437498-supplement-2.xlsx-Total_profile-symbol
Caption: were designated as sterol-interacting proteins. About 850 proteins met these criteria (Fig. 3b and **Supplementary Tables 1**)
Genes (825): AAAS, ABCB1, ABCB6, ABCB7, ABCC1, ABCD1, ABCD3, ABHD12, ABHD13, ABHD16A, ABHD3, ABHD5, ABHD6, ACP2, ACSL1, ACSL3, ACSL4, ADCY3, ADCY9, ADGRG1, ADPGK, ADRA2A, AFG3L2, AGK, AGPAT1, AGPAT2, AGPAT4, AGPAT5, AGPS, AGTRAP, AIFM1, AIFM2, AIG1, ALCAM, ALDH3A2, ALDH3B1, ALG1, ALG10, ALG2, ALG5, ALG6, ALG8, ALG9, AMFR, ANKH, ANKLE2, ANO10, ANO6, ANTXR1, APMAP, APOL2, APOO, APOOL, ARFGAP1, ARL6IP1, ARL6IP5, ARL6IP6, ARMC10, ARMCX3, ARV1, ASPH, ATAD1, ATAD3A, ATAD3B, ATF6, ATG9A, ATL2, ATL3, ATP11C, ATP13A1, ATP13A3, ATP1A1, ATP1A3, ATP1B1, ATP1B3, ATP2A2, ATP2B1, ATP2B4, ATP2C1, ATP4A, ATP5MG, ATP5MK, ATP5PB, ATP6AP1, ATP6AP2, ATP6V0A1, ATP6V0A2, ATP6V0C, ATP7A, ATP9A, AUP1, AXL, B3GALT6, B4GALT1, B4GALT2, B4GALT4, BCAP29, BCAP31, BCL2L13, BCS1L, BFAR, BNIP1, BPNT2, BRI3BP, BSDC1, BSG, BST2, CAMLG, CANX, CAV1, CAVIN1, CCDC47, CCDC51, CD151, CD276, CD44, CD46, CD63, CD81, CD82, CD99L2, CDIPT, CDKAL1, CDS2, CENPA, CEPT1, CERS2, CERS5, CERS6, CHST12, CHST14, CHST3, CISD1, CISD2, CKAP4, CLCC1, CLCN3, CLCN4, CLCN5, CLDND1, CLN6, CLPTM1, CLPTM1L, CMTM6, CNIH1, CNIH4, CNNM3, CNTNAP1, COA3, COMT, COX11, COX15, COX20, COX4I1, COX7A2, CPD, CPT1A, CPT2, CRELD1, CRLF1, CSGALNACT2, CT83, CTSD, CXCR4, CYB5A, CYB5B, CYB5R1, CYB5R3, CYBRD1, CYC1, CYP20A1, CYP2U1, CYP51A1, DAGLB, DCAKD, DDOST, DDRGK1, DEGS1, DERL1, DERL2, DHCR24, DHCR7, DHDDS, DHODH, DHRS1, DHRS13, DHRS7, DHRS7B, DNAJC1, DNAJC13, DNAJC14, DOLK, DOLPP1, DPAGT1, DPM3, DPY19L1, DPY19L4, DSEL, EBP, ECE1, EDIL3, EFCAB14, EFNB2, EI24, ELOVL1, ELOVL5, EMC1, EMC10, EMC4, EMC7, EMD, EMP3, ENDOD1, ENTPD7, EPHX1, ERGIC1, ERGIC2, ERGIC3, ERLIN2, ERMP1, ESYT1, ESYT2, ETFDH, F3, FAABTP, FADS1, FADS2, FADS3, FAF2, FAM114A1, FAM114A2, FAM162A, FAM177A1, FAM3C, FAM8A1, FAR1, FDFT1, FITM2, FKBP11, FKBP8, FLVCR1, FNDC3A, FNDC3B, FRMD3, FUNDC1, FUNDC2, FZD2, FZD6, GALNT1, GALNT10, GALNT13, GALNT2, GALNT3, GDPD3, GGCX, GHITM, GJA1, GLIPR1, GLT8D1, GNA11, GNAI2, GNPAT, GOLGB1, GOLIM4, GOLPH3, GOLT1B, GOSR1, GOSR2, GPAA1, GPAT3, GPAT4, GPD2, GPHRB, GPR107, GPR108, GPR180, GPRC5A, GPX8, HACD1, HACD2, HACD3, HACL2, HCCS, HEBP1, HK1, HK2, HM13, HMGCR, HMOX1, HMOX2, HS2ST1, HSD17B11, HSD17B12, HSDL1, HSPA13, HTATIP2, ICMT, IER3IP1, IGF2R, IKBIP, IMMT, ITGA3, ITGA5, ITGB4, ITM2B, ITPR1, ITPRIP, JAGN1, KCNG1, KCNK1, KCNN4, KDELR1, KDELR2, KDELR3, KDSR, KRT18, KTN1, L1CAM, LAMP1, LAMP2, LAPTM4A, LAT, LBR, LCLAT1, LDAH, LEMD2, LEMD3, LETM1, LMAN1, LMAN2, LMBR1, LMBRD2, LMF2, LMNA, LNPK, LPCAT1, LPCAT2, LPCAT3, LPCAT4, LPGAT1, LRRC59, LRRC8A, LRRC8C, LRRC8D, LSS, LY6K, LYSMD3, MAGT1, MAN1B1, MAN2A1, MBOAT2, MBOAT7, MCAM, MCTP2, MCU, MEST, MFF, MFN1, MFN2, MFSD12, MGST1, MGST2, MGST3, MIA2, MIA3, MICOS13, MICU1, MIER1, MIMS1, MIMS2, MMGT1, MOGS, MOSPD2, MPC2, MPDU1, MPV17, MRC2, MSMO1, MT-CO2, MT-CO3, MT-ND2, MTCH1, MTCH2, MTDH, MTFP1, MXRA7, MYADM, NCEH1, NCLN, NCSTN, NDC1, NDUFA13, NDUFB1, NDUFB10, NDUFB3, NDUFB4, NDUFB6, NEMP1, NFXL1, NIPA2, NNT, NOMO1, NOMO2, NOMO3, NPC1, NPR3, NPTN, NRM, NSDHL, NUP210, NUP35, NUS1, OCIAD1, OCIAD2, ODR4, OPA1, OPA3, ORMDL1, OSBP, OSBPL8, OSTC, OTULINL, OXA1L, PACC1, PANX1, PAQR5, PAQR7, PCYOX1, PCYT1A, PDE3A, PDE3B, PEX14, PEX16, PEX3, PGAP4, PGRMC1, PGRMC2, PHB1, PI4K2A, PIEZO1, PIGA, PIGG, PIGK, PIGL, PIGM, PIGN, PIGO, PIGQ, PIGS, PIGT, PIGU, PISD, PKD2, PLA2G4A, PLD3, PLD6, PLIN2, PLIN3, PLP2, PLPP3, PLPP6, PLXND1, PMPCA, PNKD, PNPLA2, PNPLA3, PNPLA6, PODXL, PODXL2, POMT1, POMT2, PON2, POR, PPT1, PRAF2, PREB, PRRC1, PRSS21, PRXL2A, PSAP, PTDSS1, PTDSS2, PTGES, PTGES2, PTP4A1, PTPN1, PTTG1IP, PVR, QPCTL, QSOX2, RAB10, RAB11A, RAB11B, RAB18, RAB1A, RAB1B, RAB29, RAB2A, RAB31, RAB32, RAB34, RAB5A, RCE1, RDH10, RDH11, RDH13, REEP3, REEP4, REEP5, RER1, RETREG1, RETREG2, RETREG3, RETSAT, RFT1, RHBDD2, RHOB, RMDN3, RNF121, RNF13, RNF145, RNF170, RNF26, RPN1, RPN2, RPS27A, RTN2, RTN3, RTN4, RUSF1, SACM1L, SAMM50, SAR1A, SAR1B, SARAF, SC5D, SCAP, SCARB1, SCCPDH, SCD, SCO1, SCO2, SDHB, SDHD, SDR16C5, SEC11C, SEC22A, SEC61A1, SEC61A2, SEC61B, SEC62, SEC63, SEL1L, SELENOI, SELENOS, SERINC1, SERINC3, SFXN1, SFXN3, SFXN4, SGCE, SGPL1, SGPP1, SIGMAR1, SLC11A2, SLC12A4, SLC12A5, SLC12A7, SLC15A4, SLC16A3, SLC16A7, SLC17A5, SLC19A1, SLC1A1, SLC1A5, SLC20A2, SLC25A1, SLC25A10, SLC25A11, SLC25A12, SLC25A13, SLC25A15, SLC25A16, SLC25A17, SLC25A19, SLC25A20, SLC25A22, SLC25A24, SLC25A3, SLC25A32, SLC25A33, SLC25A36, SLC25A4, SLC25A40, SLC25A5, SLC25A51, SLC25A6, SLC27A2, SLC27A3, SLC27A4, SLC29A1, SLC2A1, SLC30A1, SLC30A5, SLC30A6, SLC30A7, SLC31A1, SLC33A1, SLC35A3, SLC35B2, SLC35C1, SLC35E1, SLC35F2, SLC35G2, SLC38A1, SLC38A12, SLC38A2, SLC38A5, SLC39A1, SLC39A11, SLC39A14, SLC39A7, SLC41A3, SLC43A3, SLC47A1, SLC4A2, SLC4A7, SLC50A1, SLC61A1, SLC6A6, SLC75A1, SLC7A1, SLC7A11, SLC7A2, SLC7A5, SLC7A6, SLC9A6, SMPD4, SNX14, SOAT1, SPCS1, SPCS2, SPCS3, SPPL2A, SPPL2B, SPTLC1, SPTLC2, SPTLC3, SQLE, SRD5A3, SRPRA, SRPRB, SSR1, SSR3, SSR4, ST3GAL4, ST7, STARD3NL, STARD7, STEAP3, STIM1, STOML2, STT3A, STT3B, STX10, STX12, STX18, STX4, STX5, STX6, STX7, STX8, SUN1, SUN2, SURF4, SV2A, SYAP1, SYMPK, SYNGR2, SYS1, SYVN1, TAP1, TAPBP, TAPT1, TAX1BP3, TBL2, TCIRG1, TECR, TFRC, THEM6, TICAM2, TIMM17A, TIMM17B, TIMM21, TIMM22, TIMM23, TIMM29, TIMM44, TIMM50, TIMMDC1, TM7SF3, TM9SF1, TM9SF2, TM9SF3, TM9SF4, TMBIM6, TMCC1, TMCO1, TMED1, TMED10, TMED2, TMED5, TMED9, TMEM11, TMEM120B, TMEM126A, TMEM126B, TMEM131, TMEM147, TMEM14C, TMEM160, TMEM161A, TMEM165, TMEM168, TMEM186, TMEM201, TMEM208, TMEM214, TMEM230, TMEM245, TMEM259, TMEM260, TMEM33, TMEM38B, TMEM39A, TMEM39B, TMEM41A, TMEM41B, TMEM43, TMEM62, TMEM68, TMEM70, TMEM87A, TMEM87B, TMPO, TMT1A, TMTC3, TMUB1, TMUB2, TMX1, TMX3, TMX4, TOMM20, TOMM22, TOMM40, TOMM70, TOR1A, TOR1AIP1, TOR1AIP2, TOR1B, TOR3A, TOR4A, TPBG, TPCN1, TPD52, TPD52L2, TPP1, TPRG1L, TPST1, TRABD, TRAM1, TRAM2, TRIM13, TSPAN6, TSPO, TTYH3, TUSC3, TVP23B, TXNDC15, U2SURP, UBA52, UBAC2, UBE2J1, UBE2V1, UBIAD1, UBXN4, UBXN8, UGCG, UGT8, UNC93B1, UQCRFS1, UQCRQ, USP19, VAMP2, VAMP3, VAMP7, VANGL1, VAPA, VAPB, VDAC1, VDAC2, VDAC3, VEZT, VKORC1L1, VMA12, VMP1, VPS13A, VRK2, WFS1, WLS, XPR1, XXYLT1, YIF1A, YIF1B, YIPF3, YIPF4, YIPF5, YIPF6, YME1L1, ZDHHC12, ZDHHC20, ZDHHC3, ZDHHC6, ZFYVE27, ZMPSTE24

Column: NIHMS437498-supplement-2.xlsx-Group_I-symbol
Caption: were designated as sterol-interacting proteins. About 850 proteins met these criteria (Fig. 3b and **Supplementary Tables 1**)
Genes (261): AAAS, ABHD13, ABHD16A, ADCY9, ADGRG1, ADPGK, AGPAT2, AGPAT4, AGPAT5, AIG1, ALDH3A2, ALG1, ANO10, APMAP, ARL6IP1, ARL6IP5, ARV1, ATL2, ATL3, ATP13A1, ATP1B3, ATP2A2, ATP2C1, ATP6AP1, B4GALT4, BCAP31, BFAR, BNIP1, BRI3BP, CAMLG, CANX, CAV1, CCDC47, CD276, CD82, CDIPT, CDKAL1, CHST14, CISD1, CKAP4, CLPTM1, CLPTM1L, CNTNAP1, COMT, CPT1A, CRELD1, CRLF1, CYB5A, CYP20A1, DAGLB, DCAKD, DERL1, DERL2, DHCR24, DHRS13, DHRS7, DOLK, DOLPP1, DPAGT1, DPY19L4, DSEL, EDIL3, EI24, ELOVL5, EMC1, EMC10, EMC7, EMD, ESYT1, ESYT2, FAABTP, FADS2, FADS3, FAM114A1, FAM114A2, FAM177A1, FDFT1, FNDC3A, FNDC3B, FRMD3, FUNDC1, GALNT2, GALNT3, GGCX, GJA1, GOLIM4, GOLT1B, GOSR1, GOSR2, GPAT3, GPR180, GPRC5A, GPX8, HACD1, HK1, HK2, HM13, HMGCR, HMOX1, HMOX2, HSDL1, HSPA13, IER3IP1, IKBIP, ITPRIP, JAGN1, KCNG1, KCNK1, KCNN4, L1CAM, LCLAT1, LEMD3, LPCAT1, LPGAT1, LRRC59, LY6K, LYSMD3, MAGT1, MEST, MFSD12, MGST2, MIA2, MIA3, MMGT1, MSMO1, MTCH1, MTCH2, MTDH, MXRA7, MYADM, NCLN, NCSTN, NEMP1, NOMO1, NOMO2, NOMO3, NPR3, ODR4, PANX1, PDE3B, PGRMC1, PGRMC2, PIGG, PIGK, PIGL, PIGS, PIGU, PKD2, PLD6, POMT1, POR, PRAF2, PREB, PRXL2A, PTDSS2, PTPN1, RAB10, RAB11A, RAB11B, RAB18, RAB1A, RAB1B, RAB29, RAB2A, RAB31, RAB32, RAB34, RDH10, RDH11, REEP3, REEP4, REEP5, RETREG1, RETREG2, RETREG3, RHOB, RTN2, RTN4, RUSF1, SACM1L, SAR1A, SAR1B, SARAF, SCAP, SCD, SEC11C, SEC22A, SEC61B, SEC62, SEL1L, SERINC1, SGPP1, SLC17A5, SLC25A12, SLC25A17, SLC25A4, SLC25A6, SLC27A2, SLC30A5, SLC30A7, SLC35C1, SLC38A2, SLC4A2, SPPL2B, SQLE, SSR1, SSR4, ST7, STIM1, STT3A, STT3B, STX18, STX7, SUN1, SUN2, SURF4, SYNGR2, SYVN1, TBL2, THEM6, TICAM2, TIMM21, TMBIM6, TMED1, TMED10, TMED2, TMED5, TMEM131, TMEM201, TMEM214, TMEM260, TMEM38B, TMEM62, TMPO, TMUB2, TMX1, TMX3, TMX4, TOMM22, TOR1A, TOR1B, TOR3A, TOR4A, TRIM13, TUSC3, TXNDC15, UBAC2, UBE2J1, UBE2V1, UBIAD1, VANGL1, VAPB, VEZT, VKORC1L1, VMP1, VRK2, YIF1A, YIF1B, ZDHHC6, ZFYVE27, ZMPSTE24

Column: NIHMS437498-supplement-2.xlsx-Group_II-symbol
Caption: were designated as sterol-interacting proteins. About 850 proteins met these criteria (Fig. 3b and **Supplementary Tables 1**)
Genes (33): ABCD1, ABCD3, APOL2, BCAP29, CERS2, CHST12, CYBRD1, CYP51A1, ENTPD7, ERGIC2, FADS1, HEBP1, ICMT, IGF2R, ITPR1, KDSR, NFXL1, NIPA2, NUP35, PEX16, PLD3, PON2, PTGES, RFT1, SOAT1, SRPRB, STX5, TMEM259, TMEM33, TPCN1, TRAM1, TRAM2, UBXN4

Column: NIHMS437498-supplement-2.xlsx-Group_III-symbol
Caption: were designated as sterol-interacting proteins. About 850 proteins met these criteria (Fig. 3b and **Supplementary Tables 1**)
Genes (396): ABCB6, ABCB7, ABCC1, ABHD12, ACP2, ACSL1, ACSL3, ACSL4, ADCY3, AFG3L2, AGK, AGPAT1, AGTRAP, AIFM1, AIFM2, ALCAM, ALG10, ALG2, ALG5, ALG6, ALG8, ALG9, AMFR, ANKH, ANO6, APOO, APOOL, ARFGAP1, ARMCX3, ASPH, ATAD1, ATAD3A, ATAD3B, ATG9A, ATP11C, ATP13A3, ATP1A1, ATP1A3, ATP1B1, ATP4A, ATP5MK, ATP6AP2, ATP6V0C, ATP9A, AUP1, B3GALT6, B4GALT1, B4GALT2, BCL2L13, BCS1L, BPNT2, BSDC1, BSG, CAVIN1, CCDC51, CD151, CD44, CD46, CD63, CDS2, CENPA, CEPT1, CERS6, CISD2, CLCC1, CLCN3, CLCN5, CLDND1, CLN6, CMTM6, CNIH1, CNIH4, CNNM3, COA3, COX11, COX15, COX20, COX4I1, COX7A2, CPD, CSGALNACT2, CT83, CXCR4, CYB5B, CYB5R1, CYB5R3, CYC1, CYP2U1, DDOST, DEGS1, DHCR7, DHDDS, DHODH, DHRS7B, DNAJC1, DNAJC13, DNAJC14, DPM3, DPY19L1, EBP, EFCAB14, EFNB2, ELOVL1, EMC4, EMP3, EPHX1, ERGIC1, ERGIC3, ERLIN2, ERMP1, ETFDH, FAF2, FAM162A, FAM3C, FITM2, FKBP11, FKBP8, FLVCR1, FZD2, FZD6, GALNT1, GALNT10, GALNT13, GHITM, GLIPR1, GLT8D1, GNA11, GOLGB1, GOLPH3, GPAA1, GPAT4, GPD2, GPHRB, GPR108, HACD2, HACD3, HS2ST1, HSD17B11, HSD17B12, HTATIP2, IMMT, ITGA3, ITGA5, ITGB4, ITM2B, KTN1, LAMP1, LAMP2, LAT, LBR, LEMD2, LETM1, LMAN1, LMBR1, LMBRD2, LMF2, LNPK, LPCAT2, LPCAT4, LRRC8A, LRRC8C, MAN1B1, MAN2A1, MBOAT2, MCAM, MCTP2, MCU, MFF, MFN1, MFN2, MGST1, MGST3, MICOS13, MIMS1, MIMS2, MOGS, MOSPD2, MPC2, MPV17, MRC2, MT-CO2, MT-CO3, MT-ND2, MTFP1, NCEH1, NDUFA13, NDUFB1, NDUFB10, NDUFB3, NDUFB4, NDUFB6, NNT, NPC1, NPTN, NSDHL, NUP210, NUS1, OCIAD1, OCIAD2, OPA1, ORMDL1, OTULINL, OXA1L, PACC1, PAQR5, PCYT1A, PDE3A, PEX14, PEX3, PGAP4, PHB1, PI4K2A, PIEZO1, PIGA, PIGN, PIGO, PIGT, PISD, PLIN2, PLIN3, PLP2, PLPP6, PLXND1, PNKD, PODXL, PODXL2, PPT1, PRSS21, PTDSS1, PTP4A1, PTTG1IP, PVR, QPCTL, QSOX2, RAB5A, RCE1, RDH13, RER1, RHBDD2, RMDN3, RNF121, RPN2, RPS27A, RTN3, SAMM50, SCO1, SCO2, SDHB, SDHD, SEC63, SELENOI, SELENOS, SERINC3, SFXN1, SFXN3, SFXN4, SGPL1, SIGMAR1, SLC12A4, SLC12A5, SLC12A7, SLC15A4, SLC16A7, SLC1A1, SLC1A5, SLC25A1, SLC25A10, SLC25A11, SLC25A13, SLC25A15, SLC25A16, SLC25A19, SLC25A22, SLC25A24, SLC25A3, SLC25A33, SLC25A36, SLC25A40, SLC25A5, SLC25A51, SLC27A3, SLC27A4, SLC29A1, SLC2A1, SLC30A1, SLC30A6, SLC31A1, SLC33A1, SLC35A3, SLC35E1, SLC35G2, SLC38A1, SLC38A12, SLC38A5, SLC39A1, SLC39A11, SLC39A7, SLC43A3, SLC4A7, SLC50A1, SLC6A6, SLC7A1, SLC7A11, SLC7A2, SLC7A5, SLC7A6, SMPD4, SPCS1, SPCS2, SPPL2A, SPTLC1, SPTLC2, SPTLC3, SRD5A3, ST3GAL4, STARD3NL, STEAP3, STX10, STX12, STX4, STX6, STX8, SV2A, SYAP1, SYS1, TAP1, TAPBP, TAPT1, TCIRG1, TECR, TFRC, TIMM17A, TIMM17B, TIMM23, TIMM29, TIMM44, TIMM50, TIMMDC1, TM7SF3, TM9SF2, TM9SF3, TMEM11, TMEM120B, TMEM126A, TMEM126B, TMEM147, TMEM14C, TMEM160, TMEM165, TMEM168, TMEM186, TMEM208, TMEM245, TMEM39B, TMEM41A, TMEM41B, TMEM43, TMEM68, TMEM70, TMEM87A, TMUB1, TOMM40, TOMM70, TOR1AIP1, TOR1AIP2, TPBG, TPD52, TPD52L2, TPP1, TPRG1L, TRABD, TSPAN6, TSPO, TTYH3, TVP23B, UBXN8, UGT8, UNC93B1, UQCRQ, USP19, VAMP2, VAMP3, VAMP7, VAPA, VDAC1, VDAC2, VDAC3, VMA12, VPS13A, WFS1, XXYLT1, YIPF3, YIPF4, YIPF6, ZDHHC20, ZDHHC3

Column: NIHMS437498-supplement-2.xlsx-Group_IV-symbol
Caption: were designated as sterol-interacting proteins. About 850 proteins met these criteria (Fig. 3b and **Supplementary Tables 1**)
Genes (135): ABCB1, ABHD3, ABHD5, ABHD6, ADRA2A, AGPS, ALDH3B1, ANKLE2, ANTXR1, ARL6IP6, ARMC10, ATF6, ATP2B1, ATP2B4, ATP5MG, ATP5PB, ATP6V0A1, ATP6V0A2, ATP7A, AXL, BST2, CD81, CD99L2, CERS5, CHST3, CLCN4, CPT2, CTSD, DDRGK1, DHRS1, ECE1, ENDOD1, F3, FAM8A1, FAR1, FUNDC2, GDPD3, GNAI2, GNPAT, GPR107, HACL2, HCCS, KDELR1, KDELR2, KDELR3, KRT18, LAPTM4A, LDAH, LMAN2, LMNA, LPCAT3, LRRC8D, LSS, MBOAT7, MICU1, MIER1, MPDU1, NDC1, NRM, OPA3, OSBP, OSBPL8, OSTC, PAQR7, PCYOX1, PIGM, PIGQ, PLA2G4A, PLPP3, PMPCA, PNPLA2, PNPLA3, PNPLA6, POMT2, PRRC1, PSAP, PTGES2, RETSAT, RNF13, RNF145, RNF170, RNF26, RPN1, SC5D, SCARB1, SCCPDH, SDR16C5, SEC61A1, SEC61A2, SGCE, SLC11A2, SLC16A3, SLC19A1, SLC20A2, SLC25A20, SLC25A32, SLC35B2, SLC35F2, SLC39A14, SLC41A3, SLC47A1, SLC61A1, SLC75A1, SLC9A6, SNX14, SPCS3, SRPRA, SSR3, STARD7, STOML2, SYMPK, TAX1BP3, TIMM22, TM9SF1, TM9SF4, TMCC1, TMCO1, TMED9, TMEM161A, TMEM230, TMEM39A, TMEM87B, TMT1A, TMTC3, TOMM20, TPST1, U2SURP, UBA52, UGCG, UQCRFS1, WLS, XPR1, YIPF5, YME1L1, ZDHHC12

Column: NIHMS437498-supplement-4.xlsx-controls-symbol
Caption: in trans-sterol probe labeling intensity in cells treated with excess cholesterol (Fig. 3d and **Supplementary Table 3**)
Genes (1481): AAAS, ABCB1, ABCB10, ABCB6, ABCB7, ABCC1, ABCC4, ABCD1, ABCD3, ABCE1, ABHD12, ABHD13, ABHD16A, ABHD17B, ABHD3, ABHD5, ABHD6, ACACA, ACADVL, ACLY, ACP2, ACSL1, ACSL3, ACSL4, ACTA1, ACTA2, ACTB, ACTC1, ACTG2, ACTN1, ACTN4, ADAM10, ADAM17, ADAM9, ADCY3, ADCY9, ADGRG1, ADIPOR1, ADPGK, ADRA2A, AFG3L2, AGK, AGPAT1, AGPAT2, AGPAT4, AGPAT5, AGPS, AGTRAP, AHCY, AHNAK, AIFM1, AIFM2, AIG1, AIMP2, AK2, ALB, ALCAM, ALDH18A1, ALDH3A2, ALDH3B1, ALDH3B2, ALDOA, ALG1, ALG10, ALG14, ALG2, ALG5, ALG6, ALG8, ALG9, AMFR, ANKH, ANKLE2, ANKRD46, ANO10, ANO6, ANPEP, ANTXR1, ANXA1, ANXA2, ANXA3, ANXA5, ANXA6, AP1B1, AP2B1, APH1A, API5, APMAP, APOL2, APOO, APOOL, APP, ARF1, ARF3, ARF4, ARFGAP1, ARHGAP17, ARL6IP1, ARL6IP5, ARL6IP6, ARMC10, ARMCX2, ARMCX3, ARV1, ASAH1, ASPH, ATAD1, ATAD3A, ATAD3B, ATF6, ATG9A, ATIC, ATL2, ATP11C, ATP13A1, ATP13A2, ATP13A3, ATP1A1, ATP1A3, ATP1B1, ATP1B3, ATP2A2, ATP2B1, ATP2B4, ATP2C1, ATP4A, ATP5F1A, ATP5F1B, ATP5F1C, ATP5MG, ATP5MK, ATP5PB, ATP5PD, ATP5PO, ATP6AP1, ATP6AP2, ATP6V0A1, ATP6V0A2, ATP6V0C, ATP6V1G2, ATP7A, ATP9A, ATXN10, AUP1, AXL, B3GALT6, B3GAT3, B4GALT1, B4GALT2, B4GALT4, BAG6, BAX, BCAP29, BCAP31, BCL2L13, BCS1L, BFAR, BID, BNIP1, BPNT2, BRI3BP, BSDC1, BSG, BST2, BUD31, BZW1, BZW2, C1QBP, C2CD2, CALR, CAMLG, CAND1, CANT1, CANX, CAP1, CAPN2, CASK, CAV1, CAVIN1, CCDC47, CCDC51, CCT2, CCT3, CCT4, CCT5, CCT6A, CCT7, CCT8, CD151, CD276, CD44, CD46, CD63, CD81, CD82, CD9, CD99L2, CDC37, CDH2, CDIPT, CDKAL1, CDS2, CENPA, CEPT1, CERS2, CERS5, CERS6, CFL1, CHD4, CHPT1, CHST12, CHST14, CHST3, CISD1, CISD2, CKAP4, CKB, CKLF, CLCC1, CLCN3, CLCN4, CLCN5, CLCN7, CLDND1, CLEC2D, CLGN, CLN3, CLN6, CLPTM1, CLPTM1L, CLTC, CLTCL1, CLU, CMTM6, CNBP, CNIH1, CNIH4, CNNM3, CNOT1, CNP, CNTNAP1, COA1, COA3, COLGALT1, COMT, COPA, COPB1, COPG1, COPZ1, COX11, COX15, COX18, COX20, COX4I1, COX7A2, COXFA4, CPD, CPS1, CPSF6, CPT1A, CPT2, CRELD1, CRLF1, CRTAP, CS, CSE1L, CSGALNACT2, CT83, CTDNEP1, CTNNA1, CTNNB1, CTSD, CUL4A, CXCR4, CYB561A3, CYB5A, CYB5B, CYB5R1, CYB5R3, CYBRD1, CYC1, CYP1B1, CYP20A1, CYP2S1, CYP2U1, CYP51A1, DAD1, DAGLB, DCAKD, DDOST, DDRGK1, DDX17, DDX21, DDX39A, DDX3Y, DDX5, DEGS1, DERL1, DERL2, DESI2, DGAT1, DGKE, DHCR24, DHCR7, DHDDS, DHODH, DHRS1, DHRS13, DHRS7, DHRS7B, DHX15, DHX9, DLD, DNAJA1, DNAJC1, DNAJC10, DNAJC11, DNAJC13, DNAJC14, DNAJC5, DNM1L, DOLK, DOLPP1, DPAGT1, DPM1, DPM3, DPY19L1, DPY19L4, DSEL, DYNC1H1, EBP, ECE1, ECHS1, ECPAS, EDARADD, EDC4, EDIL3, EEF1A1, EEF1D, EEF1G, EEF2, EFCAB14, EFNB2, EFTUD2, EI24, EIF3A, EIF3B, EIF3E, EIF3F, EIF3M, EIF4A1, EIF4A2, EIF4A3, EIF4G1, EIF4G2, EIF5A, ELMOD2, ELOVL1, ELOVL5, ELOVL6, EMC1, EMC10, EMC3, EMC4, EMC7, EMD, EMP3, ENDOD1, ENG, ENO1, ENPP1, ENTPD7, EPHX1, EPRS1, ERG28, ERGIC1, ERGIC2, ERGIC3, ERLIN2, ERMP1, ERP29, ESYT1, ESYT2, ETFDH, EXT2, EXTL3, EZR, F3, FAABTP, FADS1, FADS2, FADS3, FAF2, FAM114A1, FAM114A2, FAM162A, FAM177A1, FAM20B, FAM3C, FAM8A1, FAR1, FASN, FASTKD4, FBL, FDFT1, FERMT2, FH, FHL3, FITM2, FKBP11, FKBP8, FLNA, FLNB, FLNC, FLVCR1, FNDC3A, FNDC3B, FRMD3, FSCN1, FUBP1, FUNDC1, FUNDC2, FZD2, FZD6, G6PC3, GALNT1, GALNT10, GALNT13, GALNT2, GALNT3, GANAB, GAPDH, GART, GCN1, GDE1, GDI2, GDPD3, GET1, GET3, GGCX, GGH, GHITM, GJA1, GLCE, GLIPR1, GLT8D1, GNA11, GNAI2, GNAI3, GNAQ, GNB2, GNG10, GNPAT, GOLGB1, GOLIM4, GOLM1, GOLPH3, GOLT1B, GOSR1, GOSR2, GPAA1, GPAT3, GPAT4, GPD2, GPHRB, GPI, GPR107, GPR108, GPR155, GPR180, GPRC5A, GRAMD2B, GRPEL1, GSTM3, GSTP1, GTF2I, H1-2, H1-3, H1-4, H1-5, H2AC1, H2AC12, H2AC13, H2AC18, H2AC20, H2AC21, H2AC25, H2AC6, H2AC7, H2AC8, H2AJ, H2AX, H2BC11, H2BC12, H2BC12L, H2BC13, H2BC14, H2BC15, H2BC17, H2BC18, H2BC21, H2BC26, H2BC3, H2BC5, H2BC9, H3-3B, H3-4, H3C14, H4C3, HACD1, HACD2, HACD3, HACL2, HADH, HADHA, HCCS, HCN2, HEATR1, HEBP1, HEXB, HIGD1A, HK1, HK2, HLA-A, HM13, HMGCR, HMOX1, HMOX2, HNRNPA1, HNRNPA2B1, HNRNPC, HNRNPD, HNRNPDL, HNRNPF, HNRNPH1, HNRNPK, HNRNPL, HNRNPM, HNRNPR, HNRNPU, HPCAL1, HS2ST1, HSD17B10, HSD17B11, HSD17B12, HSD17B7, HSDL1, HSP90AA1, HSP90AB1, HSP90B1, HSPA13, HSPA1B, HSPA1L, HSPA4, HSPA5, HSPA8, HSPA9, HSPB1, HSPD1, HSPE1, HTATIP2, HYOU1, ICAM1, ICMT, IER3IP1, IGF2R, IKBIP, ILF2, ILF3, IMMT, INF2, IPO5, IPO7, IQGAP1, ITGA3, ITGA5, ITGB1, ITGB4, ITM2B, ITPR1, ITPRIP, JAGN1, JUP, KCNG1, KCNK1, KCNN4, KDELR1, KDELR2, KDELR3, KDSR, KIAA2013, KPNA2, KPNA4, KPNB1, KRT18, KTN1, L1CAM, L2HGDH, LAMB1, LAMC1, LAMP1, LAMP2, LAPTM4A, LARS1, LAT, LBR, LCLAT1, LCOR, LDAH, LDHA, LDHB, LEMD2, LEMD3, LETM1, LGALS1, LMAN1, LMAN2, LMBR1, LMBRD1, LMBRD2, LMF2, LMNA, LMNB1, LMNB2, LNPEP, LNPK, LONP1, LPCAT1, LPCAT2, LPCAT3, LPCAT4, LPL, LRPPRC, LRRC59, LRRC8A, LRRC8C, LRRC8D, LRRC8E, LSS, LY6K, LYSMD3, MACROH2A1, MAN1A2, MAN1B1, MAN2A1, MATR3, MBOAT2, MBOAT7, MCAM, MCCC1, MCL1, MCM3, MCTP2, MCU, MCUR1, MDH2, MEST, METTL9, MFAP3, MFF, MFN1, MFN2, MFSD12, MGST1, MGST2, MGST3, MIA2, MIA3, MICAL2, MICOS13, MICU1, MIER1, MIF, MIGA1, MIMS1, MIMS2, MMGT1, MOGS, MOSPD2, MPC2, MPDU1, MPV17, MRC2, MRPL12, MRRF, MSMO1, MSN, MT-CO1, MT-CO2, MT-CO3, MT-ND2, MT-ND4, MT-ND5, MTCH1, MTCH2, MTDH, MTFP1, MTX1, MXRA7, MYADM, MYBBP1A, MYH10, MYH9, MYO1C, MYOF, NAP1L1, NAPA, NAT10, NAT14, NCAPD2, NCBP1, NCEH1, NCLN, NCSTN, NDC1, NDFIP2, NDUFA13, NDUFA8, NDUFA9, NDUFB1, NDUFB10, NDUFB3, NDUFB4, NDUFB6, NDUFC2, NELFCD, NFXL1, NIBAN2, NIPA2, NIPBL, NME1, NNT, NOLC1, NOMO1, NOMO2, NOMO3, NONO, NOP56, NOP58, NPC1, NPM1, NPR3, NPTN, NQO1, NR1H3, NRM, NSDHL, NSUN2, NT5C3A, NUCB1, NUCLEOLIN, NUMA1, NUP107, NUP133, NUP155, NUP160, NUP205, NUP210, NUP35, NUP88, NUP93, NUP98, NUS1, OAT, OCIAD1, OCIAD2, ODR4, OLA1, OPA1, OPA3, ORMDL1, OSBP, OSBPL5, OSBPL8, OSTC, OTULINL, OXA1L, P3H1, P4HB, P4HTM, PABPC1, PABPC3, PABPC4, PACC1, PANX1, PAQR5, PAQR7, PARL, PARP1, PBXIP1, PC, PCBP1, PCBP2, PCBP3, PCCA, PCNA, PCNX3, PCYOX1, PCYT1A, PDE3A, PDE3B, PDHA1, PDHB, PDIA3, PDIA4, PDIA6, PDS5A, PDS5B, PELP1, PEPD, PERP, PEX14, PEX16, PEX3, PFDN5, PFN1, PGAM1, PGAM2, PGAM4, PGAP4, PGK1, PGRMC1, PGRMC2, PHB1, PHGDH, PI4K2A, PIEZO1, PIGA, PIGG, PIGK, PIGL, PIGM, PIGN, PIGO, PIGQ, PIGS, PIGT, PIGU, PIP5K1A, PISD, PITPNB, PKD2, PKM, PLA2G4A, PLD3, PLEC, PLIN2, PLIN3, PLOD1, PLP2, PLPP2, PLPP3, PLPP6, PLSCR1, PLSCR3, PLXNB2, PLXND1, PMPCA, PNKD, PNN, PNPLA2, PNPLA3, PNPLA6, PODXL, PODXL2, POM121, POMT1, POMT2, PON2, POR, PORCN, POTEM, PPIA, PPIB, PPP1CA, PPP1CB, PPP1CC, PPP2R1A, PPP2R1B, PPT1, PPT2, PRAF2, PRDX1, PRDX3, PRDX5, PREB, PRKAR2A, PRKDC, PROCR, PRPF19, PRPF8, PRRC1, PRSS21, PRXL2A, PSAP, PSEN1, PSEN2, PSMC3, PSMD1, PSMD11, PSMD14, PSMD2, PSME3, PTBP1, PTDSS1, PTDSS2, PTGES, PTGES2, PTP4A1, PTP4A2, PTPN1, PTPRD, PTPRF, PTPRS, PTTG1IP, PVR, QPCTL, QSOX2, RAB10, RAB11A, RAB11B, RAB12, RAB14, RAB18, RAB1A, RAB1B, RAB29, RAB2A, RAB31, RAB32, RAB34, RAB5A, RAB5B, RAB5C, RAB5IF, RAB8A, RAB8B, RAB9A, RABAC1, RAC1, RACK1, RALA, RAN, RANBP2, RAP1A, RAP1B, RBM39, RCE1, RDH10, RDH11, RDH13, RDX, REEP3, REEP4, REEP5, RER1, RETREG1, RETREG2, RETREG3, RETSAT, RFT1, RHBDD2, RHOA, RHOB, RHOC, RHOG, RHOT1, RHOT2, RIF1, RMDN1, RMDN3, RNF121, RNF13, RNF145, RNF170, RNF26, RNFT2, RPL10, RPL10A, RPL11, RPL12, RPL13, RPL14, RPL15, RPL18, RPL18A, RPL19, RPL22, RPL23, RPL24, RPL27, RPL28, RPL3, RPL30, RPL32, RPL36, RPL36A, RPL36AL, RPL37A, RPL38, RPL4, RPL5, RPL6, RPL7, RPLP0, RPLP2, RPN1, RPN2, RPS10, RPS15, RPS18, RPS2, RPS23, RPS24, RPS26, RPS27, RPS27A, RPS27L, RPS3, RPS3A, RPS4X, RPS5, RPS7, RPS8, RPS9, RPSA, RRBP1, RRP12, RTN2, RTN3, RTN4, RTN4IP1, RUSF1, S100A10, S100A11, S100A16, SACM1L, SAMM50, SAR1A, SAR1B, SARAF, SAYSD1, SC5D, SCAMP1, SCAMP2, SCAMP3, SCAP, SCARB1, SCARB2, SCCPDH, SCD, SCD5, SCO1, SCO2, SDHA, SDHB, SDHC, SDHD, SDR16C5, SEC11C, SEC22A, SEC61A1, SEC61A2, SEC61B, SEC62, SEC63, SEL1L, SELENOI, SELENOS, SELENOT, SERINC1, SERINC3, SERPINH1, SET, SF3B1, SF3B3, SFPQ, SFXN1, SFXN3, SFXN4, SGCE, SGPL1, SGPP1, SHMT2, SIDT2, SIGMAR1, SIPA1, SIRPA, SLC10A7, SLC11A2, SLC12A4, SLC12A5, SLC12A6, SLC12A7, SLC15A4, SLC16A1, SLC16A3, SLC16A6, SLC16A7, SLC17A5, SLC18B1, SLC19A1, SLC19A2, SLC1A1, SLC1A5, SLC20A2, SLC25A1, SLC25A10, SLC25A11, SLC25A12, SLC25A13, SLC25A15, SLC25A16, SLC25A17, SLC25A19, SLC25A20, SLC25A22, SLC25A24, SLC25A25, SLC25A26, SLC25A29, SLC25A3, SLC25A30, SLC25A32, SLC25A33, SLC25A36, SLC25A38, SLC25A4, SLC25A40, SLC25A44, SLC25A46, SLC25A5, SLC25A51, SLC25A52, SLC25A6, SLC27A2, SLC27A3, SLC27A4, SLC29A1, SLC2A1, SLC2A13, SLC2A8, SLC30A1, SLC30A5, SLC30A6, SLC30A7, SLC30A9, SLC31A1, SLC33A1, SLC35A3, SLC35B2, SLC35B3, SLC35C1, SLC35E1, SLC35F2, SLC35G2, SLC38A1, SLC38A12, SLC38A2, SLC38A5, SLC39A1, SLC39A11, SLC39A14, SLC39A7, SLC41A1, SLC41A3, SLC43A3, SLC44A1, SLC44A2, SLC47A1, SLC4A2, SLC4A7, SLC50A1, SLC5A3, SLC5A6, SLC61A1, SLC67A1, SLC6A13, SLC6A15, SLC6A6, SLC75A1, SLC7A1, SLC7A11, SLC7A2, SLC7A5, SLC7A6, SLC9A1, SLC9A6, SLCO4A1, SMARCA1, SMARCA5, SMDT1, SMPD2, SMPD4, SNAP23, SNAP47, SND1, SNRNP200, SNRPB, SNRPD1, SNRPD2, SNRPN, SNX14, SNX6, SOAT1, SPCS1, SPCS2, SPCS3, SPPL2A, SPPL2B, SPTAN1, SPTBN1, SPTBN2, SPTBN4, SPTLC1, SPTLC2, SPTLC3, SQLE, SRD5A3, SRP54, SRP68, SRPRA, SRPRB, SSR1, SSR3, SSR4, ST3GAL4, ST7, STAG2, STARD3, STARD3NL, STARD7, STEAP3, STIM1, STING1, STOM, STOML2, STT3A, STT3B, STX10, STX12, STX18, STX4, STX5, STX6, STX7, STX8, SUB1, SUN1, SUN2, SURF4, SV2A, SYAP1, SYMPK, SYNCRIP, SYNGR2, SYPL1, SYS1, SYVN1, TAP1, TAP2, TAPBP, TAPT1, TARDBP, TARS1, TAX1BP3, TBC1D15, TBL2, TCIRG1, TCP1, TECR, TEX10, TFRC, THEM6, THRAP3, TICAM2, TIMM17A, TIMM17B, TIMM21, TIMM22, TIMM23, TIMM29, TIMM44, TIMM50, TIMMDC1, TKT, TLN1, TM7SF3, TM9SF1, TM9SF2, TM9SF3, TM9SF4, TMBIM4, TMBIM6, TMCC1, TMCO1, TMED1, TMED10, TMED2, TMED3, TMED4, TMED5, TMED9, TMEM106B, TMEM106C, TMEM109, TMEM11, TMEM120B, TMEM126A, TMEM126B, TMEM128, TMEM129, TMEM131, TMEM132A, TMEM147, TMEM14B, TMEM14C, TMEM160, TMEM161A, TMEM165, TMEM167A, TMEM168, TMEM177, TMEM186, TMEM201, TMEM208, TMEM230, TMEM245, TMEM248, TMEM259, TMEM260, TMEM267, TMEM33, TMEM38B, TMEM39A, TMEM39B, TMEM41A, TMEM41B, TMEM43, TMEM59, TMEM62, TMEM63A, TMEM68, TMEM70, TMEM87A, TMEM87B, TMEM94, TMPO, TMT1A, TMTC2, TMTC3, TMUB1, TMUB2, TMX1, TMX3, TMX4, TNPO1, TOMM20, TOMM22, TOMM40, TOMM7, TOMM70, TOP2A, TOP2B, TOR1A, TOR1AIP1, TOR1AIP2, TOR1B, TOR3A, TOR4A, TPBG, TPCN1, TPD52, TPD52L2, TPI1, TPM3, TPM4, TPP1, TPR, TPRG1L, TPST1, TRABD, TRAM1, TRAM2, TRAP1, TRIM13, TRIM28, TSPAN14, TSPAN6, TSPO, TTBK2, TTYH3, TUBA1A, TUBA1B, TUBA1C, TUBA3D, TUBA3E, TUBA4A, TUBA8, TUBB, TUBB2A, TUBB2B, TUBB3, TUBB4B, TUBB6, TUBB8, TUFM, TUSC3, TVP23B, TXN, TXNDC15, TXNDC5, TXNRD1, U2AF2, U2SURP, UBA1, UBA52, UBAC2, UBE2J1, UBE2V1, UBIAD1, UBXN4, UBXN8, UFL1, UGCG, UGT8, UNC93B1, UPF1, UQCRC1, UQCRC2, UQCRFS1, UQCRQ, USP19, VAMP2, VAMP3, VAMP7, VANGL1, VAPA, VAPB, VAT1, VCL, VCP, VDAC1, VDAC2, VDAC3, VEZT, VIM, VKORC1L1, VMA12, VMP1, VPS13A, VRK2, VTI1B, WFS1, WLS, XAB2, XPO1, XPR1, XRCC5, XRCC6, XXYLT1, YIF1A, YIF1B, YIPF3, YIPF4, YIPF5, YIPF6, YME1L1, YWHAB, YWHAG, YWHAQ, YWHAZ, ZDHHC12, ZDHHC20, ZDHHC21, ZDHHC24, ZDHHC3, ZDHHC6, ZFYVE27, ZMPSTE24, ZW10
